Gene lists read by software from the paper's tables and supplementary files (Rummagene). Names were converted to human gene symbols, whatever the organism studied; row order is not kept.

Genes (7): ALOX15, BMP4, BMPR1A, FGF18, SFRP2, SRD5A1, VCAN
Column: niu_et_al_mir455_and_bone_final_(supplemental_all)_ziaf007.docx-0-Gene

Genes (5): BMP4, BMPR1A, FGF18, SRD5A1, VCAN
Column: niu_et_al_mir455_and_bone_final_(supplemental_all)_ziaf007.docx-1-3_UTR

Paper: PMC11831985
